Paper: PMC12194722
Gene lists read by software from the paper's tables and supplementary files (Rummagene). Names were converted to human gene symbols, whatever the organism studied; row order is not kept.

Column: HEM3-9-e70161.nxml-Table_2-Unnamed_0
Genes (5): TNFAIP3, STAT5B, STAT3, TET2, CCL22
